Source: Rummagene, which extracts columns of genes from supplementary tables. Genes are given as human symbols even where the study used another organism, and not in the table's order.

Genes (7): CLIC4, CCL26, VDAC1, VDAC2, UCP1, VDAC3, CLIC5
Column: v1.xml-Table_1-Name

Paper: PMC5855116
